Source: Rummagene, which extracts columns of genes from supplementary tables. Genes are given as human symbols even where the study used another organism, and not in the table's order.

Genes (6): CFAP61, DNAH2, DNAH6, DNAJB13, HYDIN, MNS1
Column: 41598_2025_Article_23897.nxml-Table_2-Gene

Paper: PMC12537905
